Paper: PMC8234668
Gene lists read by software from the paper's tables and supplementary files (Rummagene). Names were converted to human gene symbols, whatever the organism studied; row order is not kept.

Column: 12958_2021_Article_779.nxml--Gene_Name
Caption: A large number of gene mutations have been proposed as modulators of sperm production [**1**]  Mutations found in the 336 NOA patients by the targeted NGS panelOTOGLDOCK8GOLGA4SALL1NRAPSMYD4SLITRK1COBLZNF214LRFN2LRPPRCOR2W3CCDC77
Genes (13): CCDC77, COBL, DOCK8, GOLGA4, LRFN2, LRPPRC, NRAP, OR2W3, OTOGL, SALL1, SLITRK1, SMYD4, ZNF214
